Paper: PMC4694849
Gene lists read by software from the paper's tables and supplementary files (Rummagene). Names were converted to human gene symbols, whatever the organism studied; row order is not kept.

Column: oncotarget-06-25520-s003.xlsx-RRS-H_case_RRS-L_ctrl_435_Up-Gene
Caption: cells (P < 0.05 and fold-change in expression >2.0; Fig. 4A, S-Table 4, and **S-Table 5**)
Genes (405): RNF182, DCP1B, NR4A1, C6orf163, KRT81, RIPK4, C1QL1, EFCAB3, FOLR1, TMT1B, CXCL8, SPINK5, PKP2, RGS9, CLDN20, PCDH1, PTK2B, MYO5B, GJA5, GMPR, TNNT1, STC2, TNFSF14, MT1G, CFTR, RORC, PSG5, AMIGO1, GREM2, GLRX, SARDH, AZGP1, MGLL, GAL3ST1, PRSS8, SCARA5, KLK1, KIF21B, EPHA6, MYO1A, TLR3, TFCP2L1, KRT83, ECM1, WNT5B, LOX, NYAP1, IGFBP3, TJP3, CYP4X1, APOL3, TIPE3, TMEM187, MFAP5, PMFBP1, RGCC, DNAL4, DCN, OLFML1, GNAT3, ANKRD37, C1orf21, HAS3, SGK2, RNF144B, AXIN2, IP6K3, H4C2, POU2AF2, PACSIN1, WDR31, RASSF9, GRAMD1C, COXFA4L2, CCDC146, NDRG2, DACT2, NTN3, HDDC3, MAOA, SLC4A3, CD70, GARIN4, CCN5, CMKLR2, ZNF704, VAV1, AKT3, WNT11, CYP2S1, ZNF395, ZNF311, TMEM117, HMGCS2, PPFIBP2, SLC1A1, TCAF2, KCNAB3, DHRS3, APLN, IFI44, G0S2, PPFIA4, C20orf96, JCAD, PLLP, TSPAN10, INAVA, MAST1, MLIP, DTNA, SH2B2, STAC3, SPNS3, SEMA6B, CRYBG2, RNF144A, JPH2, MT1E, RORA, C1orf116, PTPRQ, ANK3, GPR20, PTGER2, FRMD3, SLC2A3, CDCP1, HILPDA, CGN, FZD3, WNT10B, VEPH1, ZNF467, PLEKHH1, HOMER2, TRPM6, GBP1, MFAP3L, GAMT, RGS5, C1QL4, ATL1, ZNF658, ALPK3, PDZD4, PPIL6, BCAS4, C11orf42, LUM, PLCG2, CFD, PLEKHA6, PRRG4, DNAI7, GABRG2, OTOF, ULBP1, MFSD2A, LRRC10B, CYP11A1, ERRFI1, RBP2, SULT2B1, PFKFB4, SLC45A1, POFUT3, MYOM2, FBLL1, IFI44L, ITGA5, EML1, DYRK4, IL20RB, PDGFB, FGFR1, IFT56, CHAD, BAMBI, VSIR, PCSK1N, DES, EFCAB6, NALCN, PDLIM4, SLC29A4, EFNA3, SPINK6, MMP28, CES3, LRRIQ1, ADRA1B, IFIH1, ACSF2, CA12, ADGRF3, DUSP8, HLA-DMA, ANKRD46, LIX1, DAND5, CASP14, SPINK13, SCNN1A, IFTAP, TUBB4A, TMEM54, ALDH1L2, DPYSL4, HRK, H4C16, PHOSPHO1, SLC8A1, CAV1, MBNL3, CROT, CLCNKB, C1QTNF3, SERPINE1, PSG4, PRKAG2, HLF, KRCC1, CCL28, NTS, EMP1, RIMS3, SEC14L4, KCNK15, CUBN, GLI4, LMOD1, SLC2A14, GPR87, PPP1R3B, RBPMS2, CCDC3, SPAG4, P2RX7, TUB, INMT, CSMD1, B3GNT4, GRIP2, STRA6, GPR162, SLC2A5, ARTN, FAM131C, LYRM9, ADAM23, EEFSEC, MROH8, REEP2, UCP3, PDLIM3, RNF223, SRPX2, ADCK1, PRKG1, MPZL2, SAA1, CREG2, TRIM22, NUDT7, CABCOCO1, NRTN, HGSNAT, PCDH15, PPP1R9A, CYSLTR2, PDGFRL, XTBD1, SPATA17, ANG, FAM167A, OLFM1, LIPH, CNR1, TSPAN8, EGR3, CLDN23, HK2, EHF, MELTF, ANGPTL4, ABCA1, TTLL6, MT2A, SLCO2A1, FOXN4, RBM20, REX1BD, ARHGEF37, ETNK2, RHBDL2, ARC, ESPN, ZNF883, ADGRL4, KRT4, MX2, HHIPL2, INHBE, FILIP1L, KALRN, SLC9A2, NDRG1, SLC12A3, AOX1, PLAT, STC1, PTPRN, SCAND3, HERC6, SHC3, EPHB3, MT1X, C5AR1, NRXN3, ZBTB39, FRMD4B, TNNC1, FAM107A, LCN10, MEOX1, KRT7, GFPT2, PIK3IP1, KCNH2, SELENOP, PRKCB, TTYH2, TNFRSF1B, GGT1, TP53I11, DLX3, TMEM145, MALL, ZNF605, CDH22, FRK, CDK18, PRR15L, ADM, RGS11, APOBEC3C, PCDHAC2, HPD, OTOGL, PAQR8, HOMER1, PGM5, DKK1, ARFGEF3, EGLN3, SCN4B, C5AR2, COL4A4, KCNK3, LPAR1, FAM234B, SERPINI1, RAB6B, GPT2, MT1A, CYP3A5, HOXD8, P3H3, PTGS1, PI3, S100A8, SLC22A13, C5orf46, R3HCC1, KRT80, RASSF5, AKAP12, RYR2, ZFP14, PRODH, DAPK2, AGK, TXNRD3, PPL, CLCNKA, A2M, MUC13, TSPAN18, ARHGAP24, DMTN, PLXNB3, NOXA1, SYNPO2, EDN2, CD83, GATA3, PLIN2, KCNE3, PTHLH, ARHGDIB, MME, RASSF4, KLHDC7A, TRPV4

Column: oncotarget-06-25520-s003.xlsx-RRS-H_case_RRS-L_ctrl_159_Down-Gene
Caption: cells (P < 0.05 and fold-change in expression >2.0; Fig. 4A, S-Table 4, and **S-Table 5**)
Genes (126): DYSF, ST8SIA4, GLIS1, TNFRSF11B, ACOT4, TAF1L, TNFRSF8, KRT15, TMEM151A, SSC5D, FLRT3, NIBAN1, EMILIN1, B3GNT3, HNMT, OLFML2B, OR10A5, BEGAIN, PDZD2, NMNAT2, NR1D2, SEZ6, LSMEM2, TLL1, PRRG2, COL27A1, GREM1, MYBPC3, CCR7, RAB40AL, FHOD3, ELMO1, LVRN, TMTC2, NPPA, ARSL, IL7R, LBX2, NUDT11, RNF208, ZNF366, S100A2, PECAM1, SERTAD4, PRG4, GDAP1, AKR1C1, TRIM62, CIB3, ZNF483, CFAP58, GFI1, PNPLA5, CHSY3, CACNA2D2, MMP16, MAGIX, IFITM10, MAGI3, HYLS1, SCG3, PIPOX, TSPYL6, CDH6, MEST, PLEKHS1, RFLNB, F2R, MCRIP1, PSTPIP2, GPR63, SYN1, DHRS2, TNS1, SLC39A10, GJA1, KLB, SPATA25, ZGLP1, PTPRE, MINAR1, PIWIL2, ZFPM2, GAS7, EFNA5, NEGR1, SCN9A, TEX36, P2RY6, SHC4, ADAM12, CDX1, SYT11, PER3, BFSP1, MMP13, DISP2, CLEC4A, NOTCH4, HSD17B7, TSHZ2, SYP, PLXDC2, GALR2, TOX, C10orf90, KRT19, DRD4, S1PR3, SPHK2, FCGBP, PRSS56, CDYL2, C10orf95, CREB3L3, LCN12, UBA7, GLYATL2, DNAH10, HS6ST3, ARHGAP31, C4A, SLC12A8, COL24A1, NRL, ARHGEF9

Column: oncotarget-06-25520-s002.xlsx-RRA-L_case_RRA-H_ctrl_247_Down-Gene
Caption: compared with S-L cells (P < 0.05 and fold-change in expression >2.0; Fig. 4A, **S-Table 4**)
Genes (212): NRTN, DNAI3, S1PR1, NEGR1, ELF3, GPR22, SHISA7, HAS3, GDF6, RAET1G, NKX2-8, PREX2, NYAP1, PTPRD, KCNAB2, TRIM55, KCNN3, LRRC32, MRO, COL1A2, ENTPD8, RUFY4, CACNA1G, CHGB, MLKL, CPNE5, PLXNC1, OLFML2A, HLF, MAGEA3, SLC38A3, CSAG2, CCDC102B, CA14, RYR2, FSCN1, CARMIL3, PEG10, GLT8D2, MMP20, ETNPPL, EDA, DPYSL5, GATM, SLC16A2, HAPLN3, NPTXR, ANK1, OTOL1, VANGL2, WLS, PPM1H, SRGAP3, IL10RA, MAGEA1, PAX1, ABTB3, PLK2, PCDHA3, BST2, WNT3A, CACNA2D2, TCP10L, ITM2A, MAMSTR, ACSS1, EBI3, PALM3, ADORA1, PRTN3, IGFBPL1, TRIB2, KCNK6, RASL10B, CHRNA9, HES2, RTN4RL1, PDE10A, CREB3L1, BIRC3, SLC2A4, CD164L2, FRAS1, PDE4B, FOS, ADAMTS15, TMEM121B, CHRNA4, AKAP5, LRP1B, CDC42EP5, NR4A1, HSPB8, PSD4, PAX2, TJP3, HPCA, CALN1, TNS1, HRH3, FBN1, ZFP42, NEUROD2, KCNJ2, NFATC2, ADAMTS2, PNMA2, RIMS3, ISM2, GALNT6, GNRHR, RAB3C, CYP26A1, GPRC5B, NHLRC1, ZFHX3, ONECUT1, MAP1A, CBLN1, MAP3K8, CFAP65, MAP2K6, TMCC3, TPTE, GALNT18, LPAR1, HOXD13, AKT3, UTF1, S1PR3, KCNJ4, DPF3, RAB3A, FLVCR2, SMIM24, CYSLTR2, DAPK2, PITX3, DYSF, ITGB3, TMEM92, POU3F2, IL32, MYT1, MAGEA6, ARID3C, GPRC5A, KCNJ6, CXXC5, FGFBP3, ONECUT2, TMEM151A, KIF1A, LHX9, ECM1, SHISA2, PRKCB, GCH1, NPHS1, ANO9, KCNK9, WNT5A, GRIN2B, COL26A1, PLIN5, CABP7, TMEM37, EFNA2, NR4A2, RASSF5, GNAT1, SCUBE1, DLL4, LRRC3, OCA2, AK5, MMP8, COMP, WNT11, SERPINF1, PTPRN2, HILPDA, PRDM13, SOCS2, MAPT, PIK3IP1, LDHD, PCDHA4, CALHM6, FAM209B, NSG1, FAM81A, CA12, CACNG4, PCDH9, SCARA3, TET1, MAN1A1, GRIK2, DMTN, TNNI3, PDGFRA, MAGEA2, DENND1C, EVI2B, RIIAD1, IGFBP3, EGFL6, SLC8A1, LMO1, RGCC, STX11

Column: oncotarget-06-25520-s002.xlsx-RRA-L_case_RRA-H_ctrl_365_Up-Gene
Caption: compared with S-L cells (P < 0.05 and fold-change in expression >2.0; Fig. 4A, **S-Table 4**)
Genes (311): BEST1, CLCF1, ANKFN1, DUOX1, FAM110C, SAMD9, ADAM23, TCF4, BEND6, SLC22A23, VCAN, CCN2, IL21R, H3C2, KLF5, MUSK, FMN2, CATSPERE, SRPX, FMN1, RAB39B, SPATS2L, DNAAF1, OR2H2, CLDN9, PPP1R3F, H2BC14, IRS1, ANK2, KLF12, ZBTB18, PTPRG, CHRNA10, ZNF880, CAPS2, IFNE, PKDREJ, FAM107B, NIPAL4, DGKB, SLC25A34, NAALAD2, LMO7, TSPAN5, NR3C1, SAXO2, FBXL7, PDCD4, EDIL3, PRKG1, PTK6, BRICD5, ZNF404, MYH15, EDAR, LAMB1, CLDN16, GSTA1, DACH2, GABRG1, ETS1, GASK1B, NKPD1, RAB40AL, STARD13, TLR6, BEND4, SPDYE8, TMPRSS6, PRKCA, RPL3L, THAP10, PLXDC2, PDGFC, AMH, IFIT1, SPATC1, ICA1, ENAM, HSPA1L, CFH, CYP4F11, ARHGAP42, MYO1B, NMU, ADAMTS4, ATRNL1, WT1, H2AC14, DMD, CLDN4, H3C4, ADM5, ZBTB32, MUC15, SEMA3C, MTUS1, ZSWIM2, ZFR2, ACRBP, DOCK3, SPOCD1, CLCN4, DDR2, ALPK1, CFHR1, TREX1, ENO4, SLC23A3, POSTN, KRT222, LIMS1, KCNT2, ADM2, CNN1, INPP4B, SYNE1, SPATA31G1, ADAMTS1, IMPG2, PCF11, BCAT1, YJEFN3, SLFN5, ACTG2, C6orf52, DCHS1, NUTM1, ZNF596, HSF4, C2, PCDH7, AOC3, SLFNL1, JAM2, ARAP2, TMEM130, FGF1, RAD9B, PROZ, DOCK10, ETFBKMT, EGR3, RNF217, C3orf18, SERPINB8, FOXD4, IGFBP2, IFIT2, LRRC8C, DLGAP1, TMEM156, LRRIQ3, CALHM4, ELL2, ZNF804A, MYBPC2, SEL1L3, AKAP6, PHF8, ENG, SKAP1, REM2, TXNIP, PMFBP1, ZFP2, BCHE, CILP2, DNAH3, ENKUR, LIFR, SCNN1D, TGM1, OR10AD1, GPR65, KCNMB3, UST, SPAAR, CTSO, ANKRD31, SERPINE1, MEFV, HLA-DPA1, SVEP1, CRABP2, RHOH, PCLO, MBNL3, WNK4, GLIPR1, TMEM8B, CDK6, SOHLH2, LCP1, EPS8, GBP2, NRIP1, C3orf70, SDSL, TRDN, DST, KLHL4, NIBAN1, RPS6KA6, H2BC18, HECW2, CDC50B, RFTN1, SSH3, PPP1R10, PHLDA1, DCDC2, FPR3, COL24A1, TRPM6, GBP3, RNF150, GUCY1A1, CLIC2, UFSP1, CEND1, TBC1D9, LIPA, CCDC181, GALNT3, EPHA6, MMP3, PRKCH, TMEM47, MMP12, CD160, GLI3, RDH5, CPED1, ENPP1, TLR1, RXFP1, ZMAT1, TP53AIP1, MCTP1, NPAS3, DOK6, PDLIM3, ADGRF5, ASB5, LURAP1L, GAPDHS, C8orf34, PBDC1, PFKFB1, ZNF425, FOXP1, H3C15, PLAT, ZSWIM3, MAGI2, RORB, NPW, SECTM1, CFAP58, MYO10, NANOG, FRMD4B, RYR3, MARK1, SAMD12, GRIK5, ARHGAP9, UBE2E2, MOXD1, MLLT3, H2AC13, CORIN, LEF1, RGS3, TPD52L1, H1-5, ABCC2, BDNF, MID1, SPRY2, USP51, THSD1, TRABD2A, ESRP1, ZNF169, CDYL2, MAML3, RUNX1, EFCAB13, CDH10, TRIM59, ACVR1C, CDC42EP3, TXNRD3, SUN3, FSIP2, PCDH18, CA13, CEACAM19, EFEMP1, BRINP3, MOK, SLC9A2, FAM241A, MAML2, CCL27, NEDD4L, RGS7, SYNPO2, ANO3

Column: oncotarget-06-25520.nxml--Gene
Caption: RNA-Seq was conducted on the A-H, A-L, S-H and /S-L cells. In total, approximately**1**  The co-existing differentially expressed genes with known roles in cancer between A-H/S-H and A-L/S-LA-H/S-HAKT3CA12COL24A1CYSLTR2DAPK2ECM1FAM129AH19HAS3HLFIGFBP3GPCRNUR77NRTNPIK3IP1PLXDC2PRKCBRAB40ALRASSF5RGCCRYR2S1PR3SLC8A1TJP3WNT11
Genes (23): COL24A1, WNT11, CA12, RAB40AL, HLF, NRTN, NR4A1, CYSLTR2, DAPK2, IGFBP3, RASSF5, ECM1, PRKCB, SLC8A1, TJP3, HAS3, PIK3IP1, AKT3, S1PR3, RYR2, RGCC, PLXDC2, NIBAN1
